Source: Rummagene, which extracts columns of genes from supplementary tables. Genes are given as human symbols even where the study used another organism, and not in the table's order.

Genes (14): ST3GAL3 ST8SIA1 ST3GAL1 ST3GAL5 ST6GAL1 ST6GAL2 ST8SIA4 ST8SIA6 ST3GAL6 ST6GALNAC5 ST6GALNAC2 ST3GAL4 ST6GALNAC1 ST6GALNAC4
Column: fonc-14-1487306.nxml-Table_2-Enzyme

Paper: PMC11611868
